Paper: PMC4990559
Gene lists read by software from the paper's tables and supplementary files (Rummagene). Names were converted to human gene symbols, whatever the organism studied; row order is not kept.

Column: fphys-07-00354.nxml--Gene
Caption: Total RNA was extracted from hDPSCs after 7, **1**  Primers for real time RT-PCRGAPDHCD90RUNX2CD34NANOGBGLAP (OSTEOCALCIN)SPP1 (OSTEOPONTIN)IBSPSP7 (OSTERIX)CXCR4ITGB1 (INTEGRIN-BETA1)VEGFPDGFA
Genes (9): CD34, CXCR4, GAPDH, IBSP, NANOG, PDGFA, RUNX2, THY1, VEGFA
